Paper: PMC12659518 (part 3 of 3)
Source: Rummagene, which extracts columns of genes from supplementary tables. Genes are given as human symbols even where the study used another organism, and not in the table's order.

Column: 12964_2025_2526_MOESM1_ESM.xlsx-Volcano_Plot-Gene_names
Genes (1707): SUCLG2, TBCB, CDC42, TBCE, TXNRD1, ATXN2L, ADH5, P3H1, MYO1B, TMOD3, PSPC1, UBA1, PRPS2, RPL17, YARS1, PGAM5, SH3BGRL3, QDPR, PDIA4, NUP98, RPS27L, MARCKSL1, MCM3, VCP, COPA, PDCD5, EIF4A1, NCAPG, EEA1, NUP155, TRA2B, COPS3, PDLIM1, PACSIN2, DCP1A, DNMT1, UBTF, KHSRP, RPL34, HM13, YTHDF3, TARS1, RANBP2, RPL12, MRPS22, PUF60, PDCD6IP, AP1S1, MTPN, PARVA, DYNC1I2, LIMA1, RPL28, MTA2, PKM, HSPD1, RPL35A, CLTA, NDUFA8, PLOD1, MFAP1, COPB2, RARS1, LUC7L3, COX4I1, ERP29, PRKCD, MAP4, NUCKS1, PCBP1, NUP88, HNRNPH2, CAPZA1, GTPBP4, GLYR1, MTDH, PYCR2, HYOU1, CPSF6, RPS15, FIS1, CLPB, SMC1A, SFN, ZNRD2, SNRNP40, EIF1AD, GOLIM4, ATAD3B, TRA2A, CIAO2B, FUS, FARSB, CYCS, LDHB, SMNDC1, RPLP1, FXR1, MAGEA4, INF2, RPL11, ERO1A, GTF2I, SACM1L, XRCC5, PFDN1, SAFB, PFDN2, PTRH2, TRAP1, CLTB, CIRBP, PSME1, PDLIM5, RCC2, NANS, TPD52L2, NDUFV1, SF3B3, RPL3, NUP214, MCMBP, PNP, AARS1, PPT1, MED29, PCMT1, SRSF7, MTHFD1, SMARCE1, TIMM9, PQBP1, TNPO1, DTYMK, ACAA1, RSL1D1, RPS24, AK2, SSRP1, HSPA14, TRIP12, NOP2, LARP1, HMGB1, ZC3H15, SH3KBP1, PRPF4, TWF2, ARFGAP2, RPL14, DCTD, S100A11, CYB5R3, SNRPD2, GADD45GIP1, NSFL1C, UQCRH, SAMHD1, RPL30, ACTR2, NCEH1, HMOX2, OGA, EIF3E, RPL22, UCK2, RRM1, SPAG9, LTA4H, UQCRC1, HSD17B4, IPO7, SEPHS1, APEH, AGPS, DDI2, MCM2, RACGAP1, HSD17B12, PSIP1, BYSL, SRSF2, STK10, SMU1, ZC3H14, FKBP4, COTL1, PFDN4, NAA50, CTNND1, GPD2, PHF6, MLKL, NUP160, PPAT, CNDP2, COPB1, AP3B1, SAFB2, GLOD4, GNG12, PDLIM4, DIMT1, TPM3, NPLOC4, HEXB, NMT1, SLAIN2, PDS5A, UBQLN2, CUL4B, PSMA1, NHERF1, NUDT5, VDAC3, U2AF2, MRPS27, LRPPRC, NUDCD2, NHP2, CSTF2, VCL, PFKP, BZW1, GPRC5A, RPL10, RPS4X, RPS9, SF3A1, SUPT16H, NASP, COLGALT1, RPS6, ACSL3, SUPT6H, SCP2, CHMP5, RPL29, PRPF19, NDUFS3, LSM3, STAT1, PPIB, SNRNP200, RPL38, COPG2, MTCH2, RHOC, SEPTIN9, SRRM2, BAIAP2, ZNF706, MT-CO2, RPS28, G3BP1, SRM, GNL3, UBAP2L, DNAJA3, GNB1, ARPC5, PAGE5, XPOT, DCTPP1, DNAJC9, NUDC, DNAJA2, PRKCSH, SQSTM1, PRDX4, GPI, GLRX3, ZYX, LRPAP1, GANAB, SEH1L, DDX18, MRPL2, STAT3, PPIL1, MYL6, CHTOP, XRCC6, PDLIM2, DNAJA1, PRDX5, SNX6, DNM1L, TPM4, SSR4, SEC23A, PLOD2, TBL3, ABCF2, HMGA1, ELOC, DLAT, PDHB, CAPRIN1, TUBB, GPX1, ARL1, UBE2V1, APPL1, KARS1, ARHGAP1, WDR36, LETM1, SDHB, MRPS18B, FIP1L1, USP9X, TMED10, EHBP1L1, RPL5, CTSB, PGM2, TGOLN2, RPLP2, MAK16, SORD, GALNT7, PDLIM7, STX12, BABAM2, FLOT2, LMAN2, PPP1R8, NEDD8, RECQL, ITGB1, CAST, SNRPE, RPSA, PFKM, MCM6, PGM1, CMPK1, PRPF6, POLR2B, SPTAN1, RPL7A, ANXA7, UAP1, NUP54, VTA1, RPL23A, GRPEL1, ITGA2, ATP6V1B2, IPO5, MYO5A, HSPB1, ATP5MG, NONO, CEP170, SLC1A5, IGF2BP1, RPS17, TSN, RAB14, SMC2, EPS15, RRM2, MED15, KRI1, CAV1, ACADM, HMGB3, SMS, TXN, PPP2CA, PTPN11, TERF2IP, PAF1, XPO7, XAB2, LYAR, CCT5, DENR, HDAC2, CSDE1, DIAPH1, NOLC1, PTPN1, IMP3, CLIP1, RBM39, PGK1, MAPRE1, SLC3A2, RPAP3, EHD1, CCDC12, RAB8A, CDC123, PPME1, PCBP2, ARF4, HSPA5, SRSF11, CTNNA1, ETHE1, RPL10A, GOLGB1, NUMA1, HNRNPA3, UBAP2, ITGA3, TEX264, PNPT1, LGALS1, TPT1, MYOF, XPO5, ATP5MK, PSMB3, NUP205, ARHGDIA, TYMS, PHGDH, BROX, GSR, RAB13, ENO1, DYNC1LI2, CARM1, PSMD7, RAB18, SDCBP, UBQLN4, CFL1, RPS14, IMPA1, HNRNPDL, RRBP1, RAB1A, ELOB, SMARCA4, C12orf57, GSTK1, SHC1, GALK1, ARF5, NPM1, CCDC6, SRP72, LARP4, HNRNPA0, PDAP1, EEF1B2, CUL1, ADSL, JUN, RPA3, SMN1, BCLAF1, NAA10, YKT6, NUCB1, KPNB1, DYNC1H1, EIF3B, PAICS, LAP3, PPP6C, NOSIP, PDCD11, SRRT, CPSF7, RGS10, ECHS1, TFG, TIMM13, NRDC, ERH, CANX, NAA15, DAZAP1, YBX1, IMMT, SART3, SEC13, XRN2, FHOD1, RPS13, NIBAN2, PHF5A, ERAP1, PARK7, RPS23, RACK1, ACTR3, RPN1, TCOF1, THOP1, ATP5PD, MTAP, CRK, UBE2O, DARS2, DCTN2, THRAP3, RPS25, PSMA3, AP2B1, RPRD1B, CKAP4, HDLBP, SERPINH1, PEX19, PSMB7, HDGF, RNPEP, PEBP1, SMARCA5, TRIP6, GNAI3, SEPTIN7, ACTN4, GIGYF2, CDH2, INTS3, TSEN34, GTF2B, ENO2, FBL, SOD1, STIP1, HDAC1, AHCY, ITGA5, TCP1, ZC3H4, PDCD6, CHCHD3, DCPS, RPS27, PELP1, BPNT1, PYGL, BLVRB, PSAT1, ZNF207, TRIM33, HNRNPU, GTSF1, FLII, NUFIP2, NIBAN1, DFFA, NEDD4L, PCNP, CZIB, RNMT, NAPA, RPL19, HNRNPR, SMARCC2, CPNE3, UPF1, AFG3L2, PSMB2, BAX, SUCLA2, SFXN1, RHOA, RPL13A, HNRNPAB, HNRNPC, IGBP1, SMG9, EPS15L1, RPIA, PHB2, PAPOLA, SRP68, GRWD1, PCNA, YLPM1, TPR, ACAT1, EWSR1, HNRNPA2B1, USP10, NDUFS1, MAT2A, TUBB6, STRAP, NUP133, ITPA, PRPF8, CSPG4, DSTN, AKR1A1, HADHB, TARDBP, ADAM15, PRPF3, SLC25A5, CTSD, DHX36, H4C1, CD44, LAMTOR1, ECPAS, SNRPA1, P4HB, PML, TMEM165, PNO1, EIF2B1, ACP1, PRRC2A, OLA1, TATDN1, DPP3, CD2AP, SART1, SEC22B, CARS1, CDC37, ITGA6, GALNT2, NDUFS8, HNRNPD, TPP2, ABHD14B, THOC1, RPS6KA3, PAK2, S100A6, ANP32E, UHRF1, RTRAF, CAD, RPS7, UBE2V2, ARL3, RPA1, EXOSC4, SRP54, EIF3A, IPO4, STOM, IL18, PPIA, STMN1, TES, ADD1, CSTB, CHERP, EIF3F, MVP, TFAM, ADSS2, PPP2R1A, PHB1, SMARCB1, TOMM70, HSDL2, BOP1, PSMD13, PLIN3, CACYBP, EXOSC2, IMPDH1, SFPQ, BCAP31, RPL7, NUP188, TTI1, HARS1, USP14, TIPRL, CNOT1, NUP93, RRP1B, MED20, EPHA2, PPP2R2A, ACOT7, CNN2, AGRN, TK1, DARS1, ARHGEF2, EIF4G2, DEK, RPL15, RUFY1, NOB1, SF3B2, TUFM, CCT7, PSMD12, NOC2L, DUSP3, LUC7L, TFRC, PSMC6, TUBB4B, MYH10, RAB7A, CTSC, CBX3, DDX27, OAT, NPTN, ARHGEF1, LRRFIP1, RAP1B, SYNCRIP, APOO, CRIP2, NARS1, EIF2B3, MAT2B, SARNP, MACF1, RUVBL2, EIF3G, LRRC59, NUTF2, SNU13, RAB21, HSP90AB1, TALDO1, ASNS, BCAS2, KIF2A, PLEC, GPKOW, RANGAP1, EIF5B, RAD23B, MYO18A, TBC1D15, TMX1, PSMG2, DBNL, VPS26A, FEN1, BABAM1, ILF3, GLO1, SLC25A3, SNX5, CLPP, TCEA1, TRIM28, CBR1, ZW10, NPC2, EIF4A3, STK24, GNAI2, DIS3, FKBP1A, BAG3, UBXN4, EIF2A, ABCF1, TMED9, ATP5F1B, UBE2K, EIF2AK2, RANBP3, TM9SF2, GMPS, SRSF3, BAG2, NOL6, CYC1, GIPC1, RO60, SDHA, NSUN2, RPL18A, WDR3, CAVIN3, CHMP4B, BCAR1, ATP5MF, TXLNG, RAN, PRMT1, TAF15, HSPE1, SGTA, ANLN, IARS1, MMS19, SND1, CAT, HNRNPH1, MARCKS, ALDH3A2, CAPG, DNAJC8, VAT1, ATP5F1A, RBM42, METAP1, CYRIB, PSAP, ANXA11, PDE12, PSMD1, SF1, TIMM44, TOMM22, TOR1AIP1, USP5, PRKCI, RPL18, NUP50, VARS1, PSMD6, PPP1CA, GFM1, ATP5PF, MDH1, GLS, WDR12, DHPS, RDX, OGT, ALDH18A1, DDX1, RTF2, TOMM40, YWHAH, NELFA, DDX24, TFB2M, TOMM34, EEF1G, SEC31A, PSMA4, UBE2T, CORO1B, HACL2, MCM7, GEMIN5, NUP62, ZNF326, PSMD9, NOL3, MTHFD1L, LARS1, IARS2, SUB1, NACA, NIT2, YWHAZ, RRP9, ELOVL1, FABP5, DDX47, LAMP1, RPS16, RAVER1, S100A16, DSG2, NME1, ILF2, WDR74, DKC1, UBE2M, UBXN1, GART, TMEM33, WDR18, COPS2, CAPZB, CCT3, G3BP2, UQCRC2, RPL6, UBQLN1, DPYSL2, PSMC1, EIF4G1, CHD4, RCC1, PPFIBP1, NOP14, PTGES3, POLDIP2, RBM3, SBDS, COPG1, LSM14A, RPL23, RBM14, NUDT21, STUB1, TAGLN2, CD59, RANBP1, PYM1, CNBP, STK3, RPS5, GGCT, GSTP1, YTHDF2, CLPX, ACLY, HNRNPL, ATG3, GOT1, SSBP1, YWHAQ, PLAUR, ATOX1, DDB1, FKBP8, UFD1, UACA, SRI, MYCBP, COPS6, NAMPT, GRIPAP1, ARCN1, KIF11, LDHA, NUP37, XPO1, ARPC2, IMPDH2, KNSTRN, RUVBL1, DHX30, HSPA8, PSMC3, SAR1B, RBM28, UBA2, ATP6V1H, UGDH, NOP58, SYAP1, DHX15, DPYSL3, KPNA4, CDC20, TBCA, RPL4, TRMT112, MCCC2, COX5B, H1-5, ROCK1, EPB41L2, UTP14A, VAPA, ARPC4, CAPN2, PRNP, MYO1C, BAG6, SUCLG1, NOP16, M6PR, CDK1, SFXN3, TGM2, DHX9, RPL13, GATAD2A, LSM2, RAB6A, RPS12, PREP, ALDOC, DOCK7, L1CAM, HSD17B10, STX8, MPRIP, CLINT1, NSDHL, EBNA1BP2, MRPL49, SPTLC1, NAXE, SRP14, CKAP5, LAMC1, RPL21, CCT6A, UBA6, UBE2L3, PLAA, SNRPA, MISP, HUWE1, TSG101, PSMD3, PICALM, RAP1GDS1, SNRPF, ECH1, RPS21, EIF4B, BUD31, USO1, ACTL6A, CPA4, BANF1, RTN4, FDPS, UTP18, RPL35, DDX17, C1QBP, DYNLL2, OTUB1, GDI1, RPS3A, HADHA, CNN3, EIF3K, HSP90B1, DNAJC11, LANCL2, KRT18, EPRS1, PSMD11, NNT, CELF1, CS, PITPNB, ATAD3A, AAMP, MRE11, ATP1A1, PAWR, ALYREF, RAD21, PSME3IP1, TKFC, CSRP1, MALT1, S100A10, AJUBA, EDC4, ACADVL, HAGH, TXNDC12, IGF2BP3, EIF3I, PLRG1, KTN1, PRPF31, EIF6, GSS, SCAMP3, SYNPO2, PFN1, VPS4B, CNPY2, ENG, RPS11, NDUFA5, PMPCA, SSB, FUBP1, BOLA2, PSMD5, TRIR, PARP1, EIF4E, GDI2, WDR5, HAT1, ADAM9, PDIA6, PMPCB, RPL27, CARHSP1, PSME3, LUC7L2, TWF1, SF3B6, PSMC2, SRSF9, SEC24C, RBBP7, SEPTIN11, BTF3, UBE2I, PSMD14, CNOT12, RAB5C, ACAT2, ADNP, PSMA5, SKP1, CFL2, ALDH1A3, EEF2, AKR1B1, PXN, TIMM50, CAND1, PIN1, ILK, CDK6, CMAS, HCCS, POLR1C, MANF, PSMB4, HNRNPF, SF3A3, CDCA3, PRCC, CYB5A, COPE, EIF2B2, REXO2, YWHAG, PABPC1, SUGT1, RBBP4, NHERF2, EIF2S1, CCAR2, EIF2S2, SMC4, TXNL1, PGLS, CAVIN1, NCAPH, HSPA4L, MACROH2A1, TKT, ATP5PB, SLK, HK2, ABCE1, ANXA6, NCBP1, CPOX, FLNA, PPID, RPL8, VASP, ARPC1B, CIAO1, SAE1, DDX39B, UBE2S, FAM3C, ACBD3, HPRT1, ACAA2, HGS, GNPNAT1, SNRNP70, OXSR1, COASY, GOT2, PUS7, KDM1A, ACOT9, TUBB3, YES1, RAP2B, SEC23B, THUMPD3, RBMS2, HMGA2, PPIF, POLR1G, GTF2F1, TXNDC17, OPA1, LUZP1, CSNK2B, HEATR1, LONP1, SCRN1, PPP5C, RPS3, CCDC86, LAMB1, WDR77, MAP2K2, SLC25A13, UCHL5, MRPS25, ALCAM, KHDRBS1, PRDX1, LRP1, GAPDH, C9orf78, SRP9, CTTN, COX20, KPNA1, AKAP12, FH, ELAC2, RPN2, VPS35, IRF2BP2, PRDX3, TOR1AIP2, SCFD1, HSPBP1, PTBP1, DPP9, COA4, PPP1R18, AAR2, ALDOA, EMD, SAP18, NELFE, NAP1L1, VIM, RPL37A, NAE1, GBE1, HSPA4, HIBADH, ACACA, FLNB, TRMT10C, VDAC2, PLOD3, TTC1, NPEPPS, BSG, NUCLEOLIN, CCAR1, RPL9, HSP90AA1, ENO3, MRI1, RAE1, CALD1, PRPF40A, CERS2, STT3B, RRP12, SNX3, S100A2, EHD4, HCFC1, EEF1D, ACO2, ME2, SNX2, PGRMC1, DDX6, BICD2, CYB5B, ATP6V1A, QKI, NRAS, S100A4, SUPT5H, COPS8, SH3GL1, RBM12, STOML2, RBM15, RPL31, MRPL15, MSN, GCN1, EFTUD2, RPL32, SRPRA, RPS15A, TPD52, MTREX, PRDX6, NDUFB10, PPIH, GNAS, SNRPD3, TELO2, ZFR, AP2A1, RPS19, RAB10, PSMC4, MTHFD2, ANPEP, EGFR, PUM1, CDC5L, TXLNA, SNX1, SRSF5, SRRM1, EXOSC6, ALDH7A1, HNRNPUL2, SMC3, MIX23, SMARCC1, FUBP3, ENAH, PRMT3, FAF2, CLIC4, CSTF1, SLC7A5, ADRM1, POFUT1, HGH1, AIFM1, TIAL1, SNRPC, GDA, C11orf98, BUB3, LYPLA1, TPI1, SEC23IP, PDHA1, DBN1, CORO1C, APMAP, OCIAD1, FKBP11, CCDC124, BASP1, HMGB2, SRPRB, PDP1, TLN1, PLK1, PABPN1, KPNA2, PPA1, MRPL43, RPS20, FLOT1, KLC2, NACC1, CAP1, RAB3GAP2, EMC1, NUP43, YWHAB, SF3B1, PSMB1, FKBP10, LAMA5, TMSB4X, RRS1, AATF, SPTBN1, ACIN1, EXOSC7, RPL27A, TRMT1L, TMX3, LASP1, HNRNPUL1, COPS5, GLG1, UTP6, MRPS23, NUP35, PAFAH1B1, RALY, SHMT2, YBX3, KIF5B, NAP1L4, PSMC5, POLDIP3, SZRD1, AASDHPPT, RNH1, PSMA6, MSH2, PSMD4, GRB2, PACSIN3, TJP1, ATIC, MAP7D1, WARS1, ALDH9A1, TIGAR, PGD, PFDN6, IPO9, KLC1, CIAPIN1, MYG1, BLMH, KIF23, SPART, RHOT2, COPS4, NUP153, SEC61B, GSK3B, DUT, DLST, ATP6V1E1, ATP2A2, TMPO, TSLIG3B, DYNLL1, ZMPSTE24, RBM8A, NCLN, BRIX1, CCT2, MCAM, TRIM25, BCCIP, FARSA, PSMB6, DYNC1LI1, ADPGK, PIN4, TXNDC5, AHNAK, TJP2, NUP107, CLUH, PABPC4, DIABLO, MRTO4, IK, RFC4, CSK, EHD2, DDX21, EIF5, TTLL12, DLD, EIF4A2, MSH6, NDUFV2, TSR1, ATXN10, CALR, ADI1, EXOSC8, ANXA1, LGALS3BP, DDOST, NLE1, RPL24, DNTTIP2, PPM1G, VDAC1, DOHH, LPP, PTMA, RHOG, PSME2, EIF4H, FSCN1, UGGT1, GCLM, UBA3, RCN1, LACTB2, PDIA3, LRRC47, ATP1B3, MLF2, NENF, CIP2A, RBM27, PPP1R12A, EIF3J, DCK, CTPS1, TRMT1, HEXIM1, RPS18, MBOAT7, ATP1B1, HNRNPM, SERBP1, TCERG1, LMNB2, TIMCC, PSMD2, ATP5PO, ADAR, EZR, GRHPR, ELAVL1, UBR4, SLC25A24, SPCS2, PFDN5, LSM12, PVR, VAPB, SLC2A1, OXCT1, ETFA, PURA, DNM2, MOV10, EIF3M, UGP2, IQGAP1, LMAN1, EIF3L, CRYZ, SERPINB6, CLIC1, LDLR, CLNS1A, ZPR1, RPS2, CLTC, UBE3A, ITGB4, SNW1, AHSA1, DDX46, MATR3, NT5E, NSF, CTNNB1, PAFAH1B3, GET3, GFPT1, ERP44, CDKN2AIP, PFN2, CAPN1, POLR2C, PGAM1, FAF1, PEA15, UNC45A, ATP5F1C, DDX42, AK1, BZW2, RCN2, MINAR1, PCLAF, PRRC2C, MRPL12, AXL, ESYT1, USP7, NOL11, EIF3H, HK1, CCT8, NCAPD2, DAP3, PBK, NCDN, POLR2A, PSMD8, RPS29, PRKAR2A, IGF2BP2, ANP32A, HNRNPK, HNRNPH3, SNAP23, GPATCH4, RPA2, MIF, STAM, RFC2, TOP1, UBE2D3, API5, PRDX2, ASPH, RPL36, GPS1, GATAD2B, STRN, MRPL4, CDV3, DCTN1, GSTO1, SUMF2, CTBP2, MPG, CD81, CWC27, ETF1, RPS8, MKI67, NUDCD1, WBP11, PRMT5, MELTF, KGD4, NOP56, PLS1, FASN, ANP32B, EFHD2, ESD, NAT10, CRLF3, PRKDC, HSPH1, MCM5, ATXN2, LMNB1, MEAK7, SRSF6, NT5DC1, MCM4, YWHAE, WTAP, ZFP91, FXR2, ETFB, G6PD, SPR, LEO1, PFAS, POLR2H, ESF1, METAP2, NCOA5, RTCB, MRPS31, EDF1, DNAJC7, PYGB, YAP1, NTMT1, WNK1, CCT4, MAP1B, ZC3HAV1, FTO, ERLIN2, CAPNS1, DNAJB1, DDX5, SRSF1, CALU, GSN, CHORDC1, IDH3A, JPT1, SLC16A1, APEX1, PA2G4, CSE1L, MDH2, CCDC47, FHL2, UBA5, LMNA, APRT, WDR1, TP53BP1, XPNPEP1, SON, CHP1, COPZ1, ANXA4, PSMB5, TUBA1C, EIF3D, MYBBP1A, FAM120A, RALA, AIP, RAB5A, FTSJ3, AIMP1, PSMA2, ANXA5, NDUFAF2, RBM25, STAU1, TRIP13, SNAPIN, RNF20, ACTN1, RAB2A, SYMPK, MPI, SPARC, MYH9, SLIRP, FKBP2, HSPA9, OGFR, DRG1
